Paper: PMC9637133
Gene lists read by software from the paper's tables and supplementary files (Rummagene). Names were converted to human gene symbols, whatever the organism studied; row order is not kept.

Column: 41598_2022_Article_23500.pdf-2-id
Genes (9): NTHL1, SMS, EPHX2, ACOT9, CROT, ACAA1, NCAPH2, ACSM3, PON2

Column: 41598_2022_Article_23500.pdf-7-gene
Genes (22): EVA1A, THBS1, MMP10, VEGFC, SERPINE1, BCAT1, ADAMTS15, TIMP3, TENM3, OLR1, LAMA3, F3, HAS2, TGFBI, SYT7, SPOCK1, ITGA5, SCG2, SRPX, CLMP, LAMC2, INHBA

Column: 41598_2022_23500_MOESM4_ESM.xlsx-diff-gene
Caption: The Gene Cards database defines 26**4**  Supplementary Information 4
Genes (120): ACSL4, OSTC, CYP4B1, TP53INP2, ACAA2, MAOA, ADH1B, HSD17B3, SCD5, SCD, ELOVL7, HSP90AA1, TECR, HACD3, CRAT, PDHB, CROT, ACSM3, ACOT11, SMS, CYP2C9, CYP2J2, EHHADH, ACOXL, ACAA1, YWHAH, TDO2, EPHX2, CYP2C19, SLC27A2, THEM5, ACSBG2, RDH11, RDH16, ACOT7, ELOVL5, ADH4, ACBD6, ALOX12, CPT2, H2AZ1, ACLY, ACSS1, ELOVL3, ACADL, NTHL1, LDHA, ALDH1B1, SLC25A17, GPD1, ENO2, GGT5, ALDH3A2, UGDH, ACOX2, HPGD, ADH1A, ELOVL2, BCKDHB, FADS2, CA6, ALOXE3, ACOX3, FADS1, DPEP1, CD1D, ABCD1, GGT1, ABCC1, CPT1B, ELOVL6, SCP2, PON2, NCAPH2, UBE2L6, CPT1C, ACOT2, ETFDH, LGALS1, FAAH2, ACADM, THRSP, APEX1, DPEP3, AQP7, CYP4F22, ALDH3A1, ACOT9, ALDH9A1, SLC27A3, ACOX1, CIDEA, LTA4H, PTGES3, IL4I1, ACADSB, THEM4, PPT1, MIF, HSD17B4, HACD2, ACOT13, ECI2, ALAD, CPOX, MGLL, SUCLG2, PRKAA2, SLC25A1, HMGCS2, ACAT1, MORC2, DPEP2, ODC1, ADH5, ADH7, GLUL, MIX23, HSPH1, PTPRG
